Source: Rummagene, which extracts columns of genes from supplementary tables. Genes are given as human symbols even where the study used another organism, and not in the table's order.

Genes (9): GABARAP, IFI27, INMT, RALGDS, SACK1A, TIMP1, TOLLIP, TPD52L2, TRO
Column: 41598_2021_94501_MOESM1_ESM.docx-2-Feature
Caption: the estimate while the numbers in brackets the 95% confidence intervals. (see Supplementary Table **1**)  Supplementary Information

Genes (10): CXCL10, CXCL9, EFNA4, IGFBP2, ITPRID1, PCSK5, PMP22, PRR7, RPLP1, SPTA1
Column: 41598_2021_94501_MOESM1_ESM.docx-3-Feature
Caption: the estimate while the numbers in brackets the 95% confidence intervals. (see Supplementary Table **1**)  Supplementary Information

Genes (8): CXCL10, CXCL9, EFNA4, NDUFV1, PCSK5, PMP22, PRR7, RPLP1
Column: 41598_2021_94501_MOESM1_ESM.docx-4-Feature
Caption: the estimate while the numbers in brackets the 95% confidence intervals. (see Supplementary Table **1**)  Supplementary Information

Paper: PMC8302755
